Paper: PMC7661209
Gene lists read by software from the paper's tables and supplementary files (Rummagene). Names were converted to human gene symbols, whatever the organism studied; row order is not kept.

Column: 13058_2020_1362_MOESM6_ESM.docx-0-MARKER
Caption: Tubes (BD) and PBMC isolated by centrifugation. Immunophenotyping was performed by staining 2 × **1**  Additional file 6 : Supplementary Table 1: Antibodies used for immunophenotyping in peripheral blood
Genes (10): CCR4 CCR7 CD14 CD19 CD38 CD4 CD8A IL3RA IL7R NCAM1
